Source: Rummagene, which extracts columns of genes from supplementary tables. Genes are given as human symbols even where the study used another organism, and not in the table's order.

Genes (60): ABCD2, ACACB, ADRB2, ADRB3, ALDH2, AVPR2, BRCA1, CBR1, CBR3, CCR4, CDK5, CDK6, CNR1, CREB1, DRD1, EGFR, ESR1, FAAH, FFAR1, FGF21, FLT3, GHSR, GLP1R, GLRA2, GSK3A, GSK3B, HDAC1, HDAC3, HIF1A, IFNB1, IL1B, IL6R, INS, INSR, JAK2, JUN, LCK, MC3R, MC4R, MGA, NFKB1, NOX4, NR1H4, NR3C1, P4HB, PARP1, PDPK1, PIM1, PPARA, PPARD, PPARG, RXRA, SCN1A, SENP1, SMAD3, SP1, STK11, TBXAS1, TOP2B, TP53
Column: 12906_2020_2871_MOESM5_ESM.xlsx-Sheet1-Unnamed_5
Caption: Additional file 5. Degree values of CTP network, node strength and centrality indices of PPI network

Paper: PMC7076893
